Paper: PMC7891089
Gene lists read by software from the paper's tables and supplementary files (Rummagene). Names were converted to human gene symbols, whatever the organism studied; row order is not kept.

Column: NIHMS1626060-supplement-2.xlsx-Sup_Table_4-Unnamed_1
Caption: those who received treatment outside of MSK or whose treatment information was unavailable (n=14,008) (**Supplementary Table 1**)
Genes (10): EED, GATA2, KDM5C, SRSF2, RAD21, NOTCH1, CHEK2, WT1, ABL1, BCOR

Column: NIHMS1626060-supplement-2.xlsx-Sup_Table_4-Unnamed_2
Caption: those who received treatment outside of MSK or whose treatment information was unavailable (n=14,008) (**Supplementary Table 1**)
Genes (10): CREBBP, EGFR, ZRSR2, STAG2, ALK, BRAF, RAD50, KDM6A, GNAS, NOTCH2

Column: NIHMS1626060-supplement-2.xlsx-Sup_Table_4-Unnamed_3
Caption: those who received treatment outside of MSK or whose treatment information was unavailable (n=14,008) (**Supplementary Table 1**)
Genes (9): H3-3A, RAD51, STAT3, NPM1, CALR, KIT, EP300, CRLF2, ARID1A

Column: NIHMS1626060-supplement-2.xlsx-Sup_Table_4-Unnamed_4
Caption: those who received treatment outside of MSK or whose treatment information was unavailable (n=14,008) (**Supplementary Table 1**)
Genes (9): ETV6, NRAS, H3-3B, CSF1R, RB1, STAT5A, CBL, ARID2, KRAS

Column: NIHMS1626060-supplement-2.xlsx-Sup_Table_4-Unnamed_5
Caption: those who received treatment outside of MSK or whose treatment information was unavailable (n=14,008) (**Supplementary Table 1**)
Genes (9): PAX5, CDK4, CSF3R, SUZ12, ASXL1, HRAS, MGA, EZH2, RHOA

Column: NIHMS1626060-supplement-2.xlsx-Sup_Table_4-Unnamed_6
Caption: those who received treatment outside of MSK or whose treatment information was unavailable (n=14,008) (**Supplementary Table 1**)
Genes (9): ASXL2, CTCF, CDKN1B, RRAS, ABRAXAS1, IDH1, TERT, PIK3CA, MPL

Column: NIHMS1626060-supplement-2.xlsx-Sup_Table_4-Unnamed_7
Caption: those who received treatment outside of MSK or whose treatment information was unavailable (n=14,008) (**Supplementary Table 1**)
Genes (9): FBXW7, RUNX1, PPM1D, ATRX, TET2, CTNNB1, CDKN2A, IDH2, MYC

Column: NIHMS1626060-supplement-2.xlsx-Sup_Table_4-Unnamed_8
Caption: those who received treatment outside of MSK or whose treatment information was unavailable (n=14,008) (**Supplementary Table 1**)
Genes (9): BAP1, PTEN, TP53, DICER1, NF1, FGFR2, SETD2, CDKN2B, IRF4

Column: NIHMS1626060-supplement-2.xlsx-Sup_Table_4-Unnamed_9
Caption: those who received treatment outside of MSK or whose treatment information was unavailable (n=14,008) (**Supplementary Table 1**)
Genes (9): CDKN2C, DNMT3A, U2AF1, FLT3, NF2, SF3B1, BCL10, PTPN11, JAK2

Column: NIHMS1626060-supplement-2.xlsx-Sup_Table_4-Unnamed_10
Caption: those who received treatment outside of MSK or whose treatment information was unavailable (n=14,008) (**Supplementary Table 1**)
Genes (9): SH2B3, CEBPA, GATA1, JAK3, DNMT3B, NFE2L2, NSD2, BCL2, RAC1

Column: NIHMS1626060-supplement-2.xlsx-Sup_Table_5-Unnamed_1
Caption: those who received treatment outside of MSK or whose treatment information was unavailable (n=14,008) (**Supplementary Table 1**)
Genes (5): ETV6, NOTCH1, GATA1, KRAS, SF3B1

Column: NIHMS1626060-supplement-2.xlsx-Sup_Table_5-Unnamed_2
Caption: those who received treatment outside of MSK or whose treatment information was unavailable (n=14,008) (**Supplementary Table 1**)
Genes (5): CBL, GNAS, GATA2, TET2, ASXL1

Column: NIHMS1626060-supplement-2.xlsx-Sup_Table_5-Unnamed_3
Caption: those who received treatment outside of MSK or whose treatment information was unavailable (n=14,008) (**Supplementary Table 1**)
Genes (5): DNMT3A, SRSF2, STAG2, PTEN, BRAF

Column: NIHMS1626060-supplement-2.xlsx-Sup_Table_5-Unnamed_4
Caption: those who received treatment outside of MSK or whose treatment information was unavailable (n=14,008) (**Supplementary Table 1**)
Genes (5): EZH2, FLT3, BCOR, IDH1, PPM1D
